Paper: PMC3842025
Gene lists read by software from the paper's tables and supplementary files (Rummagene). Names were converted to human gene symbols, whatever the organism studied; row order is not kept.

Column: v1.xml-Table_1-Unnamed_3; v1.xml-Table_2-Unnamed_5
Genes (16): NLRP3, SPPL2A, DIP2B, FARP2, LEPR, ACTN1, IL6R, PLEC, MS4A6A, PSMG1, FGB, JMJD1C, TOMM7, CD300LF, CHD9, CPS1
